Paper: PMC11685001 (part 2 of 3)
Gene lists read by software from the paper's tables and supplementary files (Rummagene). Names were converted to human gene symbols, whatever the organism studied; row order is not kept.

Column: ART-77-99-s007.xlsx-STable_2_gene_list_of_module_m-MEblue_Gene
Genes (1281): GRIN2A, TWF2, COQ7, EDNRA, UQCRC2, ADAMTS3, PDPR, SLC46A3, NUBPL, TRMT10C, FH, LONP1, GRB14, TMEM108, TCAIM, NOSTRIN, SUCLG2, RNF170, RAPGEF3, FAM227B, VDAC1, GPAT2, WBP2NL, SLC4A7, ZBED8L, XPO7, FNDC5, POGK, METTL2A, ROGDI, MKKS, HSDL1, RSPO3, DHCR7, PCYT1A, FGFR1OP2, C1QL3, FEM1A, HINT3, YTHDC2, ETFRF1, EXTL1, DHODH, GRSF1, SIK2, TCP11L2, ABITRAM, EIF2B3, IL11RA, SFXN4, AKAP1, ZNF710, MTO1, ELP1, HID1, CARD10, TMEM38A, PTER, APOOL, PRG2, PODXL, GET1, ANKS1A, MRPL1, WDR62, FRA10AC1, GPR155, RDH13, AP2A1, MRM2, OLA1, CRKL, VEGFA, AFG1L, CEBPZOS, ACAA2, FHIP1A, CIAO2A, TMED1, FHL1, TET1, SMYD1, PARK7, CARNMT1, MTHFSD, EPB42, ISCU, FZD7, DPP6, TADA1, ACO2, DUSP28, TARS2, STK33, ARAF, RWDD1, KBTBD7, FAM135A, WAC, SMIM8, TIMM17A, FEZ2, KIFBP, ECHS1, PEX1, NDUFAF4, CARS2, ZNF45, P2RY2, UCHL5, TMEM177, MED9, ZMYND12, MRO, TOMM20, PDK1, ABHD8, HFM1, HPD, ENPP4, ZNF17, DDC, ZNF772, DUSP3, ZCCHC17, NIPAL1, QRSL1, HMGN3, MIPEP, ALS2CL, LAMP2, ST8SIA5, FUNDC2, ESD, ARL14EP, ZFP62, PRDX3, COQ2, FBXO9, PMPCA, PERM1, TMEM129, C15orf61, MFSD8, PDE3A, ARHGAP35, MRPL19, CYP39A1, CPT1B, RAD51C, C1QTNF9, TUBB4A, DOCK6, KIF22, PRIMPOL, STARD8, SRP9, OXR1, ERI2, TM2D1, GBX1, CDIN1, CYYR1, ZC3HC1, SPAG8, ZNF287, PTP4A3, PRKD3, LTAP1, MOB2, UBL4A, ACO1, CDKN2C, TTC38, ZNF419, AKR1B1, TMEM242, NDUFS1, HBM, COQ3, GBA2, JAM2, EFCAB14, FAN1, SLC25A12, ATP5F1A, CWC27, CCDC158, LRRC40, EEF1AKMT2, CPOX, RAMP1, SUPV3L1, MRPS35, TRPM3, YOD1, KLHL34, DCUN1D2, MRPS28, THAP9, ZNF677, HDAC3, CLPX, WIPI1, GCSH, ZNF253, COPS3, AZU1, TMTC4, MFAP3L, ISCA1, MYBPC1, HMCN2, ATG4D, MRPS31, PABIR1, PLAAT1, IMMP2L, MYL3, WDSUB1, MGME1, COQ6, CYTH3, HEATR5A, SNTG2, IVD, NEDD1, ZNF835, TNNC1, PTS, HIBCH, IFT81, MTG2, PCCA, TATDN3, SLC25A36, ORC2, CD36, CPTP, PNPLA4, GLCE, DDX1, MRPS9, MFN2, THSD4, SDHD, NOTCH4, ATP5PO, FAM149B1, PROB1, NUDT7, PTCD2, HEY2, FOXRED1, TMEM143, SLC25A42, ITGB1BP2, WRNIP1, RYK, SIRT3, PKD2L2, PEX2, MTHFD1, GUF1, ALAD, MAP10, ARHGEF6, SHE, DLD, RPH3AL, LRRC51, DR1, HIRIP3, MECR, COA8, MTFR1L, UNG, AMT, EMC9, GOT2, AK3, ANKRD37, RNF41, MRPL39, MRPL13, HDIP1, PDHB, IARS2, PEX19, ACOT13, ZNF784, MTUS1, LCA5, ACOT2, SMIM20, EPHX1, GRPEL1, PHTF2, FAABTP, FITM1, MRM3, THAP4, DDHD2, CLDND1, TFRC, HOXA6, UBE2D4, GTF2F2, EXOC6, GNPAT, ATP2A2, TIMM21, VWA8, HIPK3, C1QBP, OR51E1, MB, NDRG4, EPDR1, SUN1, DISP1, CYREN, ARHGAP29, ADAMTSL5, PEX13, DGCR6, LIMS2, CD300LG, MARK4, PABPC4L, CLDN12, FRMD3, TPM3, FNBP1L, RBL1, ATG4C, ZNF415, MYOC, SPOP, MAOA, METTL22, MCCC2, C3orf70, C14orf180, ZNF629, PTPN4, LIN7C, ATP5F1C, CNTN1, ABCB6, GMCL1, RALGPS1, PCBD2, NRG4, ATP13A5, GUCY2C, SIRT2, ZNF256, CAMLG, FRY, RAB6A, SIKE1, MRPS18B, IPO5, MMS19, C6orf136, COA5, SYNJ2BP, RBM20, CEP20, CHDH, PTCD3, CPE, AP2B1, ASNSD1, SLC14A1, TIMM23B, SEC31B, ART4, RGS9BP, FAM124B, MDH1, SNRNP25, SLC13A4, THAP1, LSM5, MYOT, COQ9, PSKH1, PPP1R3C, ABCC6, VWF, LIN52, GPRC5B, SLC25A4, CCDC92, CYC1, GATB, DBT, SMAD2, CAMP, ZNF100, LDB3, CDC37, NEURL1, TTC21B, SPATA4, ATP5PB, CIBAR1, SYN2, HSPA9, SLCO5A1, CA14, SAMD1, CGRRF1, RBMS3, LRRC2, ESRRB, ENG, ADHFE1, THOP1, GFM1, APEH, ZNF620, RPRD2, TRIB2, MISO1, USP39, TOMM40L, IMMT, ADGRF5, MBD4, PPTC7, UQCRFS1, FKBP7, SMIM32, GUCD1, ETFBKMT, STAC, RPAP1, CA8, ACP1, TECRL, NT5C1A, KDM1A, EOGT, DENR, SUCLA2, IHO1, ZNF383, ABCB4, ADCY4, ZNF566, AHSP, PDHA1, SLC25A3, RASL12, GTPBP8, SPTBN1, TLL2, GLRX5, LIPT1, AMIGO1, DPYSL3, POU6F1, ZNF32, USP46, THNSL1, PRKAG1, OPLAH, CRAT, RAB3A, PPARA, VARS2, TMEM131, LPL, GPT2, DZIP3, MS4A8, MTERF4, TNNT1, SEZ6, ZNF799, PGRMC2, FASTKD2, FITM2, APPL1, EML1, COLGALT2, NOL11, NMT1, CMTM8, ZNF792, TMEM109, MLH1, PGAP4, PTPRB, PROM1, LACTB2, TCF15, ZNF652, SUMO1, SCAI, HDAC11, IDI1, ALAS1, RTN4IP1, PCNP, MPP7, FAM228B, NUDT9, L2HGDH, NNT, ASPA, CCNK, MAPDA, LMBRD1, KCNT1, REXO4, ATP5F1B, PLN, CCSER2, MCUR1, KLHL40, HMGCLL1, LSS, MTRES1, RGS5, RAVER2, MTCH2, CUL2, KDR, POMT2, ZNF607, MYSM1, LAMC3, IDH3B, ANK1, FUT1, DECR1, TMEM50B, WHR1, FLT1, MRPL30, COG5, TRAP1, CHMP3, NUDT15, ZNF619, NDUFS4, EGFL8, NMRK2, ATP8A1, BICRAL, PMF1, GPR146, ABHD18, NOL3, PHF7, PAQR9, RPRD1A, SLC25A38, SMTNL1, ZMAT5, TRMT9B, METTL9, GCDH, HMGCL, NMD3, METAP2, GGCT, TAB1, COQ10A, PHB1, CPEB3, MYORG, MAP6D1, MLEC, RAB28, MCCC1, MOCS2, TIMM44, PPP1R3B, ART1, NDUFS2, PKIA, ZNF844, ANGPT1, C5orf22, METAP1, FAM161B, FASTKD1, ABCB7, STMP1, HIGD1A, SMN1, INPP5J, ZNF846, SREBF2, TEAD1, LCN2, NDUFA10, TUBGCP4, ACAD8, DTX3, ANGEL1, ETFA, DUSP26, PPP1R36, RRAGD, FAM240C, LRRC28, CDH6, NF2, SIAE, PLA2R1, C4orf36, DELE1, SAT2, ITGA1, PANK4, CEP44, TUBGCP5, POLB, BRINP1, FBXO42, CNOT7, PFKFB2, EPM2AIP1, SPR, DPP8, EIF3L, FRK, ABCF3, TEK, NYNRIN, MAPK9, TUBE1, LDLRAD4, PPIP5K1, RAB10, RPIA, ACTMAP, PRRG3, MAP2K6, PCYT2, TRMT13, SLC38A3, RTCA, APOO, CHCHD4, UBL7, OPA1, PPARGC1A, NR1D2, C10orf143, CCDC121, PDIK1L, SNX13, SNX16, SLC2A12, ZNF112, FXN, ABRAXAS2, CEACAM8, FABP3, ESRRG, SMCO1, EXTL2, TDRD10, ELOA, ZNF583, HS3ST5, GTF3A, ZNF639, MARS2, TLE5, TSFM, D2HGDH, HBD, RNF180, RNF139, HLTF, ORC4, FERMT2, CDC5L, PIGF, PRXL2A, MALT1, EPAS1, ZNG1B, PRTN3, USP10, MYH7B, GPN1, MASP1, MRPL16, MRPS27, CYCS, KAT7, ATP5MC3, USP19, WSCD1, HSPA14, CIAO3, ACADVL, HHIP, LYPLA1, PIGX, PIGH, HTR2A, MUC19, C3orf18, UBE2V1, SHISA4, NFS1, TAFAZZIN, ZNF346, PROX1, KIAA0319L, ZNF786, PRADC1, STRIT1, ZFP14, ZNF879, SEC23A, ZNF585A, NTHL1, SOX7, AGAP4, ECSIT, UBL3, HSDL2, DTWD2, FAM162A, SLC28A1, BTBD9, TMEM120A, THAP12, LAMA3, VDAC3, FAM135B, ANXA3, MTMR10, DLAT, TRPC6, NIF3L1, KIAA1191, KLHDC3, TPCN1, TUBA4A, MRPL15, EOLA1, TKTL1, PAIP2B, IDH2, SMTN, BNIP3, ACADSB, MTX2, AVPR1A, SDHC, ITGAD, LMO1, DOK7, PLA2G12A, SEC14L5, NDUFB5, ISCA2, LSR, CLEC14A, NDUFAF7, ETNPPL, WNT5A, LOC102724023, LTBP4, APBB2, MYH7, MTIF3, CSNK2A1, ENDOD1, HTT, SCP2, ATF2, ASB13, PRKCQ, MEGF8, RBSN, PARS2, LRP6, ZNF548, ACAD10, MRPS16, COQ5, CNKSR2, EPM2A, ZDHHC4, STIMATE, USP28, BCKDHA, FTCDNL1, ADCK1, PPP1R1C, TMEM230, HSPA2, LDHD, ZDHHC7, RNF168, PTPN20, NSUN2, ALDH1A2, PLPP7, ACOT11, PDE1C, CHCHD7, GREB1, MAOB, CEP85, GSDMC, HDDC2, ZNF813, AQP7, UPK3A, ACSL6, HIBADH, PINK1, RMP64, RBMS2, VTI1B, FLT4, ALKBH3, MRPL50, SPINK5, TPI1, TBC1D14, RNF5, ENTPD5, MTRR, LIAS, XPNPEP3, PEX12, COL21A1, ENPP5, MAF1, CHCHD3, RRAGB, AP1S2, RGN, FAM221B, ABHD14A, KYAT1, EMC2, TMEM116, CBR4, RBPMS2, KRABD2, TXNRD3, THEM4, DHTKD1, SCMH1, MTTP, SPG7, FHIT, SLC20A2, DBNDD2, FKBP9, TP53INP2, POLR2B, PCDHGB6, KBTBD4, RANBP6, PLAAT3, DOK5, KAT14, TARS3, HOOK2, HDHD5, PLS1, G0S2, ELANE, CS, ASAP2, MRPS30, TNNI1, SCN2B, VDAC2, C1D, BIVM, VPS36, PEX7, FECH, ZHX2, FHL5, MYZAP, EXD2, FHL2, FMO2, LTF, CPT2, GIPC2, TRMT2B, SCAMP1, IBTK, KRR1, CCNB1IP1, ZNF649, CCDC43, BCAT2, GPAT3, CAVIN2, ASB11, SMUG1, EGFLAM, ZNF658, ALDH6A1, COCH, HOXA13, TACO1, GPR157, ACADM, TMEM41B, SMG7, CKMT2, DEFA4, GABARAPL2, AQP1, GAS2, MCEE, CA4, AMY2B, PCGF5, KCTD18, ZFP64, ALS2, LYRM1, PNPO, TEFM, SURF1, LARS2, PDK2, ASB12, EPHX2, MPPED2, GDE1, UQCRC1, TIMM10B, MIGA1, MRPL3, RAD1, HMBS, KCTD20, PDP1, DCTPP1, EPN2, SUGCT, MKRN2, NCAPD3, CDK16, GOT1, ATMIN, PRR16, VAMP4, CEP70, MLX, PEX5, TMEM97, GRIP2, ARHGEF16, ZNF497, MCRIP2, MOSPD1, KCNJ14, MRPS5, NDUFA8, GPRASP1, MYL2, ZNF808, MICU3, SLC4A1, NDRG3, XPO4, GATD3, C11orf71, NUDT16L1, HIF1AN, SOBP, HMCES, SLC36A2, MPO, BMI1, KLHL7, ERI3, DCT, ARMH4, IZUMO4, CAVIN4, AGTPBP1, AMN1, AKAP7, DET1, PIGN, ACTR10, PITPNC1, BCAS3, APIP, SCN4B, TIMMDC1, ORAI1, PDE7B, KLHDC2, G3BP2, SLC45A3, ABCA8, AKAP19, ECH1, ANO1, SETD3, KBTBD3, RHOQ, ADRA2B, MTRF1, OSGEPL1, HBS1L, HERC1, PDHX, POLR1B, MGST2, HDLBP, ERAL1, CYB5B, ZFP30, DGCR6L, POPDC1, HLCS, BZW2, CFAP95, RGL3, DHRS4L2, VIPR2, ZBTB33, ATPAF1, OCIAD1, RRM1, REEP2, ACVR2A, SGIP1, PPM1J, KRABD3, RWDD4, AMACR, HK2, SPATA33, COX11, ZNF181, PRAG1, IL17D, HADHB, SUCLG1, BCO2, RITA1, MUL1, ECI2, DIS3L, PRSS56, NDUFA9, UQCC6, GPBP1L1, VAMP3, REV1, ELMOD3, HSD17B4, CAPS2, IMMP1L, STOML2, FASTK, SCN7A, PDGFB, FLAD1, ARHGEF37, HIGD1B, MPC1, POLDIP2, LRRC47, EIF1B, SDHA, ZNF680, ZFP2, TADA2A, CYP2U1, HSPB6, PRRT2, HARS2, TM6SF1, PDZD2, CLNS1A, KLHL25, PTGR2, THAP11, ISOC1, MTMR3, ESRRA, JMJD7, ASF1A, PXMP4, SERGEF, STAU2, LMAN1, NDUFAF1, GPM6A, UBE3B, SGSM1, LDLRAP1, ACOX2, EP400, MYOM2, HRC, ZNF250, IER3IP1, STRADB, SDHAF4, ITGAE, MTIF2, KBTBD12, WWP1, CTU2, FKTN, NHERF2, NDFIP2, TBC1D8, LRPPRC, DGLUCY, LYRM7, TIMM8A, CAPZA2, NDUFV1, BPGM, MAPKAP1, LRRC52, FRAS1, RWDD2B, MRPS10, TRIM68, TMEM131L, MAGI1, KCNN2, NDUFA5, SMPX, ATAD1, ACTR6, PCMTD2, DEFA3, EMC4, FAM220A, GOLGA4, RIIAD1, SFXN5, METTL15, ATP1B4, SLC6A1, MYOM1, ARR3, USP38, UBE2T, AFG3L2, MIMS2, MRS2, PCDHGB7, MVD, CCDC85A, COA7, OXSM, PCCB, AIFM1, GPD1L, AMHR2, SLC16A14, PUDP, GPI, BCKDK, CFAP69, COQ8A, CCR10, NDUFAF5, HAS3, MED24, CYB5R5, GRAMD1C, ANAPC5, ZER1, KALRN, CTPS2, DESI2, PRDX2, AFAP1L1, VGLL2, SYNPO, CMC1, RPP14, RAB4A, SLC9A2, ADI1, RHOT1, NDUFAF6, ZNF768, PRKAB2, SKIC3, LCMT1, ZFAND1, ZC3H8, CA1, PRCC, RILP, SENP8, CCDC69, FASTKD4, ACAT1, TNPO3, SDHB, GLO1, EBAG9, PTGDR2, SDHAF3, ATF7, ETFDH, SLC2A11, MECOM, CYB5R1, PADI4, KHK, IFT54, RNF14, C19orf12, PCDH15, BTBD1, AKTIP, PDLIM5, S1PR1, DMAC2, ZMAT2, RSAD1, GULP1, WDR47, CDK5RAP1, OGFOD3, NDNF, RPUSD2, DMGDH, DYM, MAPKBP1, RINT1, NT5DC1, ST3GAL3, TMEM70, ZC3H14, SLC25A30, BDH1, YEATS4, HEATR6, IFRD2, SLC25A11, BPI, TIMCC, RGS3, ACY1, PDE4C, MRPS7, F10, PWP2, MAT2B, KDM8, ATXN7L3B, TMEM126A, UQCC1, MROH8, FLI1, UFSP2, MTFMT, ZBTB40, VSNL1, KCTD9, EIF5

Column: ART-77-99-s007.xlsx-STable_2_gene_list_of_module_m-MEmidnightblue_Gene
Genes (794): LGR4, NCKIPSD, RAPSN, HEXIM2, SCN11A, WBP1, EIF1, THBD, CENPV, TMEM65, GPATCH8, COG7, PCIF1, CWC15, CCDC18, FAHD2B, NR6A1, TMPRSS5, COPS6, UBE2E3, PFKFB1, KLHL30, MZT1, ZNF280D, ZCCHC24, ERG, GNRH1, TLCD4, MACO1, HSF4, DHPS, ZNF395, ZNF688, KCNJ12, OARD1, LNPK, KANK3, SCN1B, FAM50B, CUEDC1, NOXA1, LY6G5B, DIAPH2, NPR1, ANKRD26, TRDN, CCDC126, CRYZL1, ELL, TPPP, TCF7L2, SLC35E4, ZNF595, STARD7, MAPK8, TUBGCP3, MED7, KLHL22, SOX5, SIX4, EEF1D, TSLIG2, PIGZ, PLA2G6, PTGR3, RAF1, DIDO1, STON1, KCTD6, SMAD5, BTBD6, PHRF1, SLC8A3, ZNF839, RAB40C, ZNF574, RFESD, MEIS1, HEMK2, RNF123, MED25, PIR, SRSF4, TRIM54, KLHL38, ZNF577, GHR, RBM41, NFU1, POLR2C, RBM6, UNC13B, MIPOL1, PLEC, IKZF4, NFATC1, PKD1L1, HEBP1, IFT46, SNED1, FBXW4, CACNB2, GCN1, UBR3, ASB16, P2RY1, ATP6V1E2, RXRA, PVRIG, LRCH3, CNKSR1, NRDC, ZNHIT3, NR2F2, CABP1, SRSF5, MACROD1, RBM33, BORCS6, TXLNB, H2AZ2, FGF12, SPDYE2, MYL11, RRAGA, ZNF524, AK9, SELENBP1, INPP5A, PILRB, SLC25A27, AVIL, RPA1, HAX1, HDAC5, METTL17, PKD1, TBC1D4, ENTREP1, ZFHX4, SNRNP35, CCM2L, GPD2, ZNF331, ZNF493, TIAL1, SLC38A4, GTF3C5, CACNG1, KLF8, COXFA4L2, PRPF8, ZNF25, TFEB, CTDSP2, EGFL7, RCOR3, ABT1, PRRG1, SOX6, RGPD2, AARSD1, FABP4, SCML1, PDE4D, ZNF423, ABCA10, STX8, ADH1B, PFKM, SLC41A3, EEF1B2, USP24, OBSCN, RDX, MPST, JUP, LIPT2, TNNI2, NOTUM, LRIG2, MLYCD, P2RX6, C2orf68, FBP2, CUL3, SATB1, LARP4B, CBX7, PET117, ZBED3, PGM1, PCDHB2, GDA, SAMD4A, UBOX5, PNPLA7, ZNRF1, ELF2, CUL5, EIF2D, EIF4B, GRB10, TPM2, NKAP, TPT1, ADSS1, ENO3, VEGFD, ANAPC16, CCNG1, PKDCC, PELI3, KLHL15, PLCB4, PTPRQ, PRPF31, RNF220, ARFGAP2, TNNI3K, RXRG, CEP63, CELSR2, KLHL23, UNC13C, TSPYL1, GOLGA6L9, RASA4, ZBTB38, CD93, HECTD4, CFDP1, PGK1, MLLT6, EIF4H, MSRB2, FBXW10B, METTL5, TRIM3, KCNJ8, ARHGEF4, UBR4, ARGLU1, KLHL26, OVCH2, CDH13, ITFG1, AGAP6, TOM1, TMEM266, ZNF571, PIGP, SDR39U1, PTGES3L, CPB1, RASL10B, ELK4, GLB1L2, MTARC2, GPR4, EIF3H, CFAP298, KANTR, CXXC4, KIF13A, ULK3, OAT, ZBTB44, RPA4, CLK4, CRIPT, AKAP9, SLC27A1, PSTPIP2, QARS1, ZSWIM1, FARS2, DOP1B, RORA, LCORL, ACSF2, CHRAC1, MSS51, CREBZF, FLRT1, C19orf18, CNOT4, ALDH2, CTCF, MAB21L1, PIH1D1, ZNF284, METTL26, UBE4A, TSPOAP1, PEBP4, DAPK2, PYGM, ALDH1L1, TGFBR3L, RAB5B, ASB2, BCL6, TPRG1L, EFNB2, SAFB2, ATP6V1H, CAP2, QKI, CIMAP1D, KHDC4, PYDC1, ZMAT1, FBXW7, MSRB3, PTPN5, KAT6B, CCNI, INVS, LMOD1, PTP4A2, EXOC4, SOX18, FAM131B, DDI2, TNNT3, ACADS, PPP1R9A, GFRA1, UCP3, NFATC3, GPHN, LRRC30, P2RY14, SPSB3, PNISR, NPEPPS, TRAPPC9, STAT5B, CASD1, MED14, ASB8, ANK2, PTBP2, NCOR1, SLC35B2, PHKB, ZNF671, AAMDC, SIX1, TPM1, JSRP1, RFLNB, SYAP1, WNK2, PLEKHG3, TSEN2, UBAC1, RNF157, AGL, BECN1, COG8, IGF1R, PREX2, KDM3B, CTTNBP2, BAG4, MTF2, RUFY2, RPL3L, TMEM150C, SNRNP200, PLCD3, DENND2C, TLE2, STK32B, BICD2, CHD9, DENND5B, SMARCC2, SRP68, INKA1, PCBP2, SLC12A2, MAPK12, CDC42BPA, SLC25A34, SMYD2, COQ4, RILPL1, RNF144A, SMIM19, ULK1, EPB41, CBX1, THUMPD1, ADCY2, PDLIM7, BTNL9, FASTKD3, PHIP, SLC52A3, NOS1, MAP3K2, TCEA3, UBTF, CTDNEP1, PHYH, GAPDH, PDE9A, USP21, TCERG1, MTMR8, SLC35E2B, MDN1, LY6K, NFRKB, CHMP6, FAM185A, RPAP2, FBXL4, ZC3H11A, DNMBP, MOCS1, PRICKLE4, C7orf25, ABHD4, PKNOX2, GUCY1A1, MRPL37, ADSL, ZYG11B, PRDM10, SREK1IP1, TRDMT1, LANCL3, ASH1L, ACADL, RPL7, NUDT12, ZNF33A, ATRX, YBX1, TRIM24, CFAP70, MLST8, MRPS25, BARD1, JMY, POLR2D, ZNF3, CKM, POLG, ZNF445, ZNF37A, AGBL1, YBX3, SLC3A1, AFDN, L3MBTL2, BSDC1, BRD8, KL, SRRM2, LRRC66, STRBP, TMEM245, TAB2, FGGY, TEX261, EHMT1, TLE1, TAF5, ABCC9, AQP4, LBX1, ITGA8, OPHN1, NFIA, NEO1, SMYD4, PDGFA, PIP4K2B, ATL2, URGCP, KCNJ3, COG4, ATP23, EEF1G, NUDT8, INO80C, COBL, CBFA2T3, FYCO1, TACC2, ANKRD46, ZNF91, GALNT1, ERCC3, ZHX3, SESN1, PLIN4, ILRUN, GDPD5, RCL1, FAT3, CASZ1, GAMT, LCA5L, DCAF1, CAMK2B, MYH1, CES3, NBEA, DCP1B, IGIP, PSMD4, KLHL21, MN1, ZNF462, HERC2, ACTA1, DHRS7C, DPH1, SLC24A3, CPED1, FHL3, RANBP9, PGR, MRPL45, ACTN3, RYR1, TNRC6C, MPHOSPH8, PKM, NFAT5, PDE11A, SGCA, POMT1, VSIG10, TRIP10, PBX1, SHROOM4, ECHDC2, ADAMTSL4, SCAPER, HDAC4, RNPC3, SORBS3, FXYD1, AS3MT, DBNDD1, GPS1, PITRM1, AR, ZMYM5, POPDC3, PACS2, KAT5, MIB2, ABCA9, UPB1, PPP1R1A, YARS2, TMEM74, LDB2, MITF, KCNQ5, OCEL1, RRP36, FBXO11, ZBED5, C14orf39, FAAH, HOXA10, ADIPOR2, HDGFL2, HECTD2, TTYH2, BUD13, FNIP1, CIROZ, CSNK1E, ARL17A, LRRC3B, POU2AF2, CLEC1A, OMA1, PLEKHB1, ZNF302, NRXN1, HMGCS2, NUP153, TVP23B, UACA, TESK1, RFX7, KCND3, SIX2, PLCL1, SMIM10L1, KAT2B, KIF26A, LRRTM3, GTF2IRD2B, PCTP, SLC43A1, CHAF1B, APOL5, NOP9, EZH1, OLFM4, DCAF8, ARID1B, YPEL3, CD38, KCNS3, FZD5, ISM1, PPP2R2A, SELENOW, NEB, CCDC81, AGTR1, INTS11, CFAP46, ZNF594, TMOD4, PLCL2, FBXO25, ITIH2, RPS6KA3, RFX1, TAF3, ALDOA, FXYD6, ELP2, KEAP1, DECR2, LONRF1, PRIM1, CLYBL, SRRD, DMD, TRIM13, HYCC2, GSTM2, EIF3F, C3orf49, ASB4, TOLLIP, ZCRB1, USP6, YWHAE, TMLHE, RHOD, RPP25L, PRKAA2, RPUSD4, ARHGAP21, USP25, SLN, EEF2K, NDRG2, SHARPIN, BOLL, STAG3, CMYA5, ARHGAP10, CAT, ARL6IP5, ZNF70, CACTIN, ANKAR, JCAD, SAMM50, ZNF76, MAN2A2, MEF2D, ACAD9, HOXA4, MYH2, FKBP4, OPTN, PLEKHG4B, ASB10, GTF2IRD1, BNC2, MLXIP, IMP3, MDC1, RAD23A, DES, DAB2IP, OSBPL1A, TSPAN18, SNX5, ZSWIM9, SVIP, RIC3, HP1BP3, FAM219A, POLM, EIF3C, NR4A1, UBE2B, IMPA2, SEPTIN10, IDE, MYOZ1, TNNC2, SETBP1, CAPN3, HERPUD1, MRPL10, KARS1, TSPAN8, ERBB4, NPRL3, RIDA, RALGAPA1, OSER1, GTF2H5, TTN, GKAP1, NIBAN1, ANKHD1, LHX6, SAC3D1, LRIG1, FOXO4, JPH1, XPA, PYGO1, MOB3B, CCDC192, AK1, ANXA6, MKRN1, KLHDC1, SLC48A1, TMUB1, MRTFB, UBE3D, HCFC1, NR0B2, ZNF511, RNLS, CTXN3, SMC3, SLC37A4, CAPS, FOXP2, RIF1, STK35, SUMO2, CIPC, COMMD7, R3HDM2, VXN, TDRD6, CDKN1C, NBEAL1, KMT2C, VAPB, TIMM29, ATP1A2, SLC6A8, PCNT, SGCB, ATP2A1, UBB, DEPDC4, NRN1, PRP4K, BABAM1, GPIHBP1, TMEM94, SPDYE21, TST, NELFCD, TMEM69, DMAP1, VANGL2, C18orf54, FBLN5, CYP4X1, FZD4, SEMA3G, CIMIP2B, ITIH6, KCNJ2, TMEM52, INSR

Column: ART-77-99-s007.xlsx-STable_2_gene_list_of_module_m-MEgreenyellow_Gene
Genes (559): KLF15, LAMTOR1, RARA, MXI1, CTRL, PTOV1, LPP, MIIP, HMGN2, SNRPA, FAM50A, RPS21, TFPT, LZTR1, RPS2, ANP32A, ALKBH4, CHMP2A, RPS29, NGDN, RBIS, MRPL28, NOC2L, BDH2, NHEJ1, RPS14, MTG1, ZDHHC8, MRPS21, TRAPPC2B, TUB, FKBP8, CCDC107, MANEAL, C19orf53, C19orf38, DYRK1A, SOX13, EIF4EBP3, PRRC2A, PGAM5, GUCA1B, RPL21, RPGRIP1L, SNRPD2, FAM184B, CHAC2, LAMTOR2, WDR83OS, C6orf141, RPS10, TRMT112, PABPC4, ZNF516, RPL11, USP42, PET100, CTBP1, RPL8, LRRC14, ANAPC15, PCED1A, DCAF7, INPP5E, ATP6V0C, PCBP1, FRAT1, ANKRD11, BAHCC1, RPS6KA4, VPS26B, C17orf58, CEBPD, ZNF575, RPS27, STK11, ACP3, RPS15A, TOMM6, FMO5, SUN2, IMP4, OGFOD2, KDM6B, JAG1, PPIH, AUTS2, FLOT2, TBC1D3, KPNB1, TRRAP, RPL32, RAC1, NOP10, SQOR, SMOC1, MARK2, ITGA3, POMP, RPL27, DENND11, SF3A2, SCRIB, BLCAP, DDX17, SNRNP48, NEK8, PPP2R2D, BRD4, ANO8, DIS3L2, SRM, GIGYF1, SIAH2, JPT2, ARMCX4, MXD4, TCAF2, TLE4, IK, ZNF593, TMEM258, AP1S1, CRAMP1, ZFP36, HDGF, PPP1R12C, NELFB, SH2B2, POLR2L, RPL22, CCDC12, UBALD1, ASTN2, SRF, MRPL52, BRD7, SNRPB, CDV3, TRAPPC1, METTL1, RPS18, MRPL17, PSMB2, INHBB, SNRNP70, YTHDF1, ABCC8, VPS28, TBX2, HTRA3, RPLP0, BAD, FAM76B, HMGA1, RBX1, BLOC1S1, MCM8, H1-10, CREBBP, HNRNPUL2, PPP1R27, NFIX, CDK11B, DPM3, MMACHC, EGFR, SPPL2B, ARHGAP32, DUSP1, SNRPG, ID3, ACVR1B, PGAP6, RBP7, RPS7, NOTCH3, RPS3A, SQSTM1, GGA1, UBE2M, CCS, YBEY, TEC, EXOC3, IFT43, RPL35, SELENOO, AGO2, PPP3R1, CRY1, ZNF428, TBL3, CSNK1G2, RPL23A, RPL17, RPS12, PSMB7, RNPEPL1, ZBTB7A, CMSS1, RTL8A, FBXL6, DYNLRB1, QSOX2, RPS23, DUS3L, MT1E, KMT2D, ZNRD2, YY1, MZT2A, TP53I13, TNK2, HNRNPUL1, SF3B6, RSPH9, RPS20, SLC25A37, ZNF787, RACK1, YPEL1, ZNF219, CAPNS1, JUN, BTBD2, NTN1, QTRT1, OBSL1, EPC1, RPL31, RPL23, MT3, CYGB, PEX14, TMEM223, STOX1, PIK3R2, LAMTOR4, PSMG4, RPL10, LMNB2, EEF2, RPL6, PSENEN, SON, CDK11A, LDB1, C9orf78, CXCL14, LOXL4, RIMKLA, CLMN, RAD23B, FBXL15, PPDPF, ATPAF2, CEBPB, AK2, FBXL8, EIF3E, FDXR, RPL26L1, VPS29, UBXN2B, FBRSL1, MKNK1, APRT, MLLT10, GUCY1A2, PNMT, RPS4X, SFSWAP, CHD8, MGAT5, TMEM175, LUC7L, CHD2, KCTD2, ZFPL1, TPGS1, NPM3, RPS9, HEPHL1, KIAA2013, PRAF2, RHOU, SNTB2, HLA-DRB1, PEMT, TMEM256, TCEANC2, CRTC2, SCAND1, DUS1L, RPLP1, LRWD1, PPP1R37, TCFL5, CSNK2B, PQBP1, PRKACA, PFDN5, TMEM18, SERF2, TSLIG3B, RPL5, SELENOH, ZNF425, UBE2J2, HMGB2, IPO7, RPL18A, GAS6, RPL13, FBXO46, MTA1, SARNP, TBL1X, RPLP2, RAB12, RPL28, ELOVL7, EIF3B, BCAR1, RELA, RPL36, FAM174B, ADARB1, TRIM28, KRTCAP2, MED26, SRRM4, C12orf60, ACSM3, PSMG3, HEXD, MYO6, AVEN, GFER, RPS13, USP7, FAU, CLPTM1, PSMG2, VPS53, RPL38, SUPT4H1, RXRB, SEM1, PPIE, PKP4, MAP2K7, XAB2, CTDSP1, GOLGA2, SCARF1, SLC35E1, EDF1, MYG1, RPS15, UXT, PRPF19, NELFA, RPL10A, PTPN23, LOC730098, UBE2Q1, CHCHD5, GTF2IRD2, ZNF512B, RANBP1, RPL13A, RPL24, POU5F2, BCAS4, ATOH8, COX7A2L, EYS, RPL4, DRAP1, UBE2E1, POLD4, NUDT1, JUND, CEP97, AFTPH, OSBP, PRDM11, TJAP1, SLC9A5, ELAVL1, RPL9, SURF2, PEX11G, NOC4L, TSHZ1, SNRPC, MSI2, S100A1, C1QTNF1, HGH1, NKAPL, DAZAP1, ZXDC, OSGEP, TRIR, MAST4, POLA1, MAFK, RABAC1, H2AJ, ERCC1, IGFBP2, ADGRA3, RPS16, ARL8A, EMD, RPL35A, CLK2, RNF187, NOP53, TMEM9, PSMB3, RPL39, RPL7A, PURA, RPS5, COMMD1, AMD1, PABPN1, MLLT1, SLCO4A1, RPS6, RPS19, SEC61G, MARF1, RPSA, DYNLL2, PLEKHM3, HOXB6, RPL37A, WNK1, TBKBP1, IFT172, PUS1, PSMA6, CSNK1D, MGRN1, OST4, SMIM7, RPL36A, GNL3L, RPL12, LARP1, ZBTB18, COLEC11, GMEB1, GPX4, CHEK1, RPL15, RPS25, HNRNPAB, MYPOP, PPP1R3D, HRCT1, RPL26, SLC39A4, STARD10, RPL19, TAF4, PFDN6, TFDP1, FAF1, H1-2, TADA2B, RER1, RPS27A, RAP1A, KHSRP, CDKN1B, CHMP4B, YWHAG, OXLD1, RPS3, FBL, RPS28, PCGF2, BEND7, BCL9L, RPL14, IRX3, MICOS13, MSL1, CTF1, RPL18, MAP7D1, SPATS2, GIT1, UBA52, THRA, SSRP1, NSA2, TAF12, C8orf82, MINDY4, USE1, UBXN6, AP3D1, TBC1D10B, C19orf73, WDR82, ARMC7, MAP2K2, KXD1, BRK1, AKR1E2, ZFTA, MMP24OS, ZNHIT1, MT2A, CALM3, SMPD1, PTGDR, PDAP1, LRP5, PPP1R11, SLC66A2, PLEKHG5, RPL30, RPS24, PLP2, FAM89B, ABTB1, H4C3, PURB, PSMA2, FBF1, RPS17, DRG2, RPL36AL, RPL27A, ENTREP3, TAF10, SETD1A, MAPKAPK2, ERH, UTP23, RPS8, DAD1, RPS11, RPL37, RPL34, LRRC37A2, SIK3, CAPZB, RPL41, EID2, RPL29

Column: ART-77-99-s007.xlsx-STable_2_gene_list_of_module_m-MEpurple_Gene
Genes (488): PITX3, SGTA, H2AC20, VEGFB, COMMD3, ZFAND3, KGD4, EIF3K, MTLN, PARVB, ATP5MK, TIMM13, IQSEC3, THEM6, CCDC85B, CDH23, ATG2A, MRPL32, PDCD5, REX1BD, ACOT8, BUD23, C2orf76, EVA1C, LARGE1, MRPL9, TAF8, ATP5MC1, DHRS11, ETFB, ACOT1, RAB5IF, NDUFAB1, ATP5MG, EIF2B2, MRPL48, COMMD9, PLEKHF1, MRPL23, HIF3A, FBXW5, PRPS1, ANTKMT, HOXA7, POP7, SLC26A6, DDX59, FAM234A, CDC42EP4, TMEM11, SLC16A3, MASP2, COMTD1, MALSU1, MPV17L, CBY1, CYP17A1, C20orf202, DPY30, KLF13, ATP5PD, MED16, SEMA5A, NDUFB11, TRAPPC2L, SLC66A1, NDUFS3, RAMP2, NOS3, COG2, MRPS26, COX4I1, RDH14, EPB41L4B, HINT2, COXFA4, SMAGP, VSX1, POLR2E, SCGB1D2, MT-CYB, COA6, HDHD3, CDC26, MRPL2, NDUFB4, HIPK4, AGPAT1, TSR3, IGBP1, HYAL1, DCAF15, OR7C1, DLST, RTN2, ZBTB4, SPATA2, SDHAF1, SLC25A10, VRK3, PINX1, ZNF706, TPRKB, DHRS4, CMC2, DNPH1, ZNF853, BAALC, PPP1R3E, DMAC2L, SLC1A1, NDUFA12, DGAT1, THOC5, PIN1, COX5B, PSMF1, B4GAT1, MBD6, MT-ND4, GCAT, LSM10, RP9, MDH2, CISD3, NTPCR, CDIP1, PHPT1, CCDC28B, NDUFS7, RGS9, FDX1, MT-ND6, GRIA4, PGP, TRAPPC12, RAB11FIP2, MRPL14, BMERB1, ATRAID, ENDOV, SAP18, ZIC1, MT-CO3, SCAMP3, DIPK1B, BOLA3, NDUFB9, IFT22, NDUFA1, ST3GAL1, TIMM23, FLYWCH2, MICOS10, NDUFV2, GSTZ1, TAF13, BRICD5, PCDHGA10, TTC1, FRS3, CUEDC2, SCN3A, MRPL11, UCK1, WDR18, UCN, DLL4, PYCR2, BOD1, LSM3, CWF19L1, CMTM4, TRUB2, HSF1, DYNLT2, NCOR2, FAM3A, RAB7A, HOXA5, PDSS1, AVPR2, BBS5, HIKESHI, PLEKHJ1, DPY19L2, EIF1AD, HIGD2A, ABHD1, TRAPPC4, BLVRB, CITED4, MGST3, NDUFA13, NCOA6, AMER1, TUFM, BOLA1, ATP5MC2, DNMT3A, TMEM14C, GCLM, FN3K, ATP5ME, PTPDC1, MRPS15, AURKAIP1, SPAG7, CCDC106, PEBP1, ATP5PF, TESC, SERHL2, THOC7, FBXL17, HES1, PPARD, HNRNPL, MT-ND1, DARS1, TUBA8, DCXR, SNUPN, MRPL38, TIMP4, EPHB1, MRPS33, ARMH3, COX7C, GRK5, NDUFC1, SCGB2B2, MRPL21, MRPL46, MRPL24, MPND, EMC3, NDUFB7, SLC25A21, RNF31, DDX39B, ENDOG, TMEM42, GRHPR, FMC1, NDUFS8, RGP1, USP2, ACYP2, LIN7B, ZNF541, EXOSC7, SYNGR1, TRIM50, MT-CO1, FAM162B, PCBD1, CHLSN, NTMT1, EEF1AKMT1, PPP1R14A, DCAF10, NUDT22, RBM17, HCFC1R1, UQCRQ, ZNF579, ZNF184, SLC25A18, TIMM50, CCNQ, TCIM, GJC1, GET3, HSD17B8, SIRT4, COX7A1, NME3, SPOUT1, PPP5C, SH2D3C, LAMTOR5, TAF6L, NDUFB3, TM7SF2, NPR3, TMEM117, PCDH17, ZNF398, CFAP410, NDUFC2, N4BP3, DACH1, VCF2, AKR7A2, MRPL27, CCDC127, GORASP1, UQCRH, NDUFB10, MRPL18, PLD5, MRPL41, HOXA3, RGL2, RPUSD3, BCL2L12, ECI1, MGLL, SPRYD4, MARCHF2, MT-ATP8, FUZ, SAV1, NDUFAF2, CLPP, AMPH, MT-ATP6, TXN2, RNF126, CFD, MRPL55, MED20, TMEM17, BOP1, TMEM134, DBI, MRPS24, RAB1B, BSG, NQO2, BAG1, PGAP2, RMND5B, MRPS34, COX6B1, NDUFB6, PSMD13, PCDHGA8, PRKAR2A, CRACDL, CPSF2, MRPL4, ISOC2, NOA1, ATP5F1D, STUB1, BAG6, ARL2, CIART, MRPS18A, SMDT1, NDUFA6, MRPL22, UQCRHL, RTF1, ZFTRAF1, FAM78A, ZNF727, PTPRU, NDUFA7, DVL1, NDUFB1, COPZ1, COX6A2, DHX30, NTF4, WDR13, RTRAF, NKAIN3, ZNF771, RPS6KA2, PXMP2, MLXIPL, MTRFR, BEND5, IDI2, SPRY4, DCLK3, NOCT, MCRS1, MRPS12, TALDO1, PTRHD1, MRPL51, UQCR11, RTL8C, ARX, BCL7A, ZNF385C, AIMP2, XTBD1, GNG5, CISD1, TMEM120B, SSBP1, TMEM203, MORN1, MRPL12, MT-ND4L, PRPH2, COA1, MRPL34, RNF7, NEIL1, ZSCAN21, ELOC, HPS6, TMEM88, POLR2H, MESP1, SLC35B1, ANKRD9, SF3B5, REPIN1, DMTN, MLPH, SYMPK, TAOK2, UQCR10, ALOX15B, MT-ND3, R3HCC1, ZC3H10, WDTC1, ACTR1B, C12orf57, FHOD1, ZNF71, MRPL44, UQCRB, MID1IP1, SKIC8, GYPC, ZNF672, MMP15, RBM4B, NUDT19, IFTAP, BMP6, BORCS7, RTL8B, MT-CO2, RALY, ANAPC11, HAGH, DMAC1, COX19, MMAB, UBQLN4, PRODH, TMEM14B, HNRNPA0, PDLIM2, MRPS17, COX7B, NUBP2, TPO, PPIF, ADH1C, ALKBH7, COX5A, PTGES2, ATP5MJ, ARAP3, MAPKAPK5, SLC2A4, CC2D1A, PRDX5, OXA1L, C19orf33, ADCY9, SPAAR, SYS1, NDUFB8, SNF8, COX8A, NDUFB2, TAF15, CHCHD10, NECAB3, COX6C, PHKA2, ID1, MT-ND2, MT-ND5, RBKS, EMX2

Column: ART-77-99-s007.xlsx-STable_2_gene_list_of_module_m-MEturquoise_Gene
Genes (467): LPAR2, CARD16, ELL2, SLA, PRKAR2B, GMIP, NCF4, ACTN4, TLR2, CHI3L1, EVI2A, CD37, TCIRG1, STXBP2, AFF4, SELPLG, STK17B, HLA-E, SIRPA, PYCARD, FAM111A, LCP2, HPS4, TLR5, FCN1, CSF2RB, PELI1, ELOVL5, CEP19, ARPC3, AIF1, ST8SIA4, PTPN6, TREM1, FPR2, ITPRIP, TRAT1, ELMO1, TYROBP, LOC400499, VAV1, PLEK, POU2F1, H2BC4, SLC2A3, LYST, JHY, ARHGAP27, IL4R, TET2, H1-3, RUBCNL, CTSS, GIMAP5, FOLR3, LILRA5, COTL1, ACAP2, IRAG2, PTPRJ, CASP10, ADGRE2, CBL, IKZF1, TET3, AKAP12, PACS1, GK, GPSM3, DIP2B, CYBA, SERPINB1, TKT, DSC2, TFF2, GAPT, NFKBIA, CDC14A, BASP1, PLD6, SIRPB2, ADGRE5, CFP, GNG10, CAP1, GLIPR2, FGR, LTB, THEMIS2, C5AR1, FCGR3A, FBXW2, S100A11, PLAUR, CEMIP2, CLEC7A, ARHGAP25, RAB8B, TNFSF8, CCDC88B, MAP7, ARL11, CLEC4D, GSC, UVRAG, FFAR2, BCL2A1, RNF149, SH3BP1, TNFSF14, SBNO2, KCNJ15, CLEC4A, IRF2BPL, DCP2, CORO1A, LILRA2, NRXN3, TSEN34, PARP8, EVI2B, OSBPL2, TLR8, GP1BA, LMNB1, ZNF644, LYN, FPR1, PRRG4, SENP7, PGD, ITGAL, ITGB2, MYO7A, ACAP1, TBXAS1, NCKAP1L, TNFRSF1A, NLRP3, PRKCB, PAG1, ELAPOR1, SIGLEC14, ACRBP, C16orf54, MAX, APMAP, TIPE2, KLF7, P2RY13, LYZ, IPCEF1, ARHGAP30, FCGR2A, IL1RAP, SULT1C2, PGGHG, TBC1D10C, AIM2, GINS4, RBM47, POLR3G, ARHGAP15, PIK3AP1, CNPY3, AOAH, INKA2, NUAK2, NBPF10, DPYD, HK3, TMEM167B, ARHGAP26, F5, DOK3, PPP4R1, CLIC1, ST3GAL4, IL17RA, H2AC6, ICAM3, SIPA1L1, ALOX5AP, RHPN1, UNC13D, GAB3, SDE2, SP3, ITGAX, PTBP3, SLFN12, DOCK2, ZCCHC2, SLC6A16, INPP5D, ARPC1B, IGSF6, LILRA1, KIF3A, ZNF217, PDK3, STX11, RHEX, CYBC1, MTFR2, KCNE1, SMAP2, GCA, RNF213, DMXL2, ADGRE1, PARVG, SPI1, OSCAR, MPZL3, AP5B1, PRKCD, CHSY1, SYNRG, NDE1, RHOG, INPP4A, ABCA1, LITAF, PIM2, FRMD4A, CLEC12A, PLCB2, VASP, GIMAP4, BACH1, KIAA1958, PRMT2IP, FMNL1, ATP11B, JAKMIP3, SH3BGRL3, EFHD2, FGD3, CR1, BEST1, APBB1IP, SBF2, GNLY, ADAM8, MOSPD2, SAT1, CD300A, PRKD2, MMP25, ANPEP, ROCK1, ZNF507, IL18R1, LST1, BAZ1A, TRAF3IP3, MTF1, FCGR1A, TRPM6, CASP8, UBE2J1, WAS, PACSIN2, CCDC134, CYTH4, RALGPS2, JAK3, DLX4, STK4, COL27A1, BIN2, TMEM107, LY96, PIK3R5, CNTLN, LAPTM5, NCF1, ADM, SELL, IGF2BP3, PARP15, PRDM1, KLHL5, ADAM10, PLB1, PINLYP, PLBD1, SHKBP1, KLHL36, IRAK4, IL1B, HCLS1, TAGAP, ALOX5, TRIM6, NCF2, CAPZA1, BATF, CMTM7, MOB3A, SIGLEC10, CHST2, PRR32, CSTA, PIK3CD, SUSD6, LPIN2, THADA, CYTIP, JAML, IL1RN, TFE3, SLC38A5, ABHD14B, LASP1, RGS18, IRF2, FAM222A, CHST15, TANC1, S1PR4, PTAFR, SRGN, FCER1G, SNX20, PXK, SAMSN1, STK10, MAPK3, SYK, SP140, LETM2, SPPL3, MAP3K8, LILRA6, AKAP10, ZC3H12A, H3-3B, CDK17, APOBR, NLRC4, LCP1, WWC3, SIRPB1, CPPED1, SECTM1, ARHGAP45, CMTM6, TNFSF13B, CD53, PPP1R18, SEMA4A, HJURP, HACD4, ALPK1, LAT2, CSK, YPEL5, ZNF738, C11orf21, ABCC4, IL2RG, PPM1M, LILRB3, SEMA6B, DAPP1, ANKRD44, NBEAL2, MYO1F, FYB1, PIWIL2, WIPF1, B3GNT8, NOTCH2, LILRB2, FAT4, IPMK, IRAK3, DOLK, IQGAP1, TMEM91, BST1, DOCK8, LRRC25, SNX10, TSPAN5, ARHGDIB, TLE3, CD2AP, NFKBIZ, LIMK2, ARHGAP9, TDRD9, RGS19, FBXO33, SIN3A, MNDA, FAM110A, LGALS8, ARRB2, EP300, MGAT3, DKK2, PBX2, RAB8A, CCR1, IL16, RPS6KA1, SETX, PTGDS, VMP1, GMFG, TNRC18, CCNG2, PICALM, CASP4, NFATC4, RGS2, MT1F, IFNGR2, SASH3, CNN2, CDC42SE2, OSTF1, BTG1, SIGLEC9, CNOT6, TLR1, RASGRP2, VNN1, P2RY10, WTIP, DAZAP2, NFAM1, SPESP1, RASSF5, ITGAM, CCND3, MTMR7, WSB1, RIN3, SORCS2, LIMD2, CCDC71L, RAB37, STAP2, PYGL, TSPAN14, PTPRE, NHSL2, HSPA6, HCK, PTPRC, RAC2, HELB, PAQR8, RASSF2, HSH2D, FERMT3, AGO3, PSTPIP1, PILRA, CASS4, ESS2, CD48, IFI16
